Paper: PMC13756089
Gene lists read by software from the paper's tables and supplementary files (Rummagene). Names were converted to human gene symbols, whatever the organism studied; row order is not kept.

Column: msag269_supplementary_data.pdf-22-Gene
Genes (6): CCT8, ELP3, MCM7, MSH3, RPTOR, UBA1
